Paper: PMC10652212
Gene lists read by software from the paper's tables and supplementary files (Rummagene). Names were converted to human gene symbols, whatever the organism studied; row order is not kept.

Column: mmc2.docx-0-Gene_name
Genes (8): GAPDH GNG5 ITGB1 KCNK10 MAL2 PAX5 PSEN2 SLAIN1
